Paper: PMC6281647
Source: Rummagene, which extracts columns of genes from supplementary tables. Genes are given as human symbols even where the study used another organism, and not in the table's order.

Column: 41598_2018_35974_MOESM2_ESM.xlsx-Table_S2_Associations_0_001-RNA
Caption: Supplementary file 1
Genes (443): AACS, AAMDC, ABCB5, ABHD17C, ACBD6, ACLY, ADAMTS14, ADGRE3, AFF2, AFP, AIFM2, AIM2, AKAP1, AKR1E2, ARHGAP1, ARHGAP29, ARHGAP45, ARID2, ARID3C, ARSG, ASB13, ASPH, ATF7IP, ATL3, ATP9A, BAHCC1, BCL11B, BFSP1, BLVRB, BMP1, BNIP1, BORCS8-MEF2B, BRDT, BTD, C17orf75, C19orf25, C2orf15, C4orf36, C6orf52, CAB39, CABIN1, CACNA1D, CACNA1G, CASS4, CBLL1, CBX6, CCDC33, CCDC73, CCSER1, CD320, CD74, CDC25C, CDK14, CELF2, CEMIP2, CEP85L, CERS5, CFHR5, CHAMP1, CHST8, CIAO3, CIP2A, CLEC12A, CLEC16A, CLEC18A, CLTA, CNBD1, CNR1, COL11A1, COL11A2, COL2A1, COL4A2, COL4A5, CPNE1, CRLF3, CRTAC1, CSF2RA, CTBS, CTCFL, CTDNEP1, CTDP1, CTNNAL1, CXXC5, CYS1, DDX1, DDX3X, DEF8, DENND11, DENND4C, DEPDC1B, DGKB, DHRS7, DLD, DLGAP1, DNAJC1, DOT1L, DPCD, DPP9, DRC4, DTD1, DUSP16, DVL1, EDAR, EDN3, ELAVL2, EML4, ENAH, ENO1, ENOSF1, EP300, EPHX3, EPM2A, ERICH6B, EVI5L, EXPH5, EYA4, FBXL18, FBXW7, FDXACB1, FEM1A, FGF7, FSBP, GAL3ST2, GALNT5, GAS2, GCAT, GCNT7, GDE1, GDF7, GEMIN6, GET1, GGA2, GIMAP1-GIMAP5, GJA1, GJC1, GLDN, GLRX, GRAMD2A, GREM2, GRIA3, GRIN2B, GTF3C2, H2AC20, HAO2, HDAC1, HDAC9, HECA, HESX1, HFM1, HLA-B, HOXA11, HPGDS, HSCB, HSD17B4, HSFY2, HTRA1, IGBP1, IGF1R, IGFBPL1, IGSF10, IL10RB, IL23R, ILF3, ILK, INPP5J, IP6K2, IQCB1, IQCE, IQSEC2, IRS2, ISL1, JADE2, JMJD7-PLA2G4B, KANSL3, KCNJ13, KCNQ5, KCNT2, KCTD21, KCTD3, KDM3A, KDM6B, KIAA0513, KIAA0753, KIAA1549, KIF21A, KLF9, KLHL23, KLKB1, LACTB, LAMA3, LAPTM4B, LAT2, LEFTY1, LHFPL1, LHX8, LILRA2, LIN28B, LINGO1, LLGL2, LMO1, LMO4, LNX2, LPIN1, LRP1, LRP4, LRRC8C, LSS, LY75, LY75-CD302, LYL1, LYPLAL1, M1AP, MATCAP2, MEF2B, MEGF11, MEIS3, MET, METTL22, MGAT5, MINPP1, MOB4, MPLKIP, MPP1, MRPL39, MRTFA, MSANTD3-TMEFF1, MTO1, MTRF1, MUC20, MUC5B, MYL4, MYOM2, MYRF, NCAPG, NCDN, NFATC1, NGDN, NHSL1, NIM1K, NIPA1, NLRP11, NOVA2, NPC1, NPL, NPLOC4, NR1D1, NRXN3, NT5DC1, NTRK3, OASL, OC90, PACSIN2, PADI2, PALLD, PARD3B, PARPBP, PAX5, PCYOX1, PDHB, PDLIM1, PDPR, PDRG1, PDSS2, PDZK1IP1, PEAR1, PER1, PHYH, PI4K2B, PIGK, PIK3C2B, PITPNM2, PITX1, PKD2L1, PLA2G2A, PLA2G4B, PLAA, PLCL2, PLEKHS1, PLIN2, PLXDC2, PMM1, POC1B, POLR1D, PPIL1, PPP2R2D, PPP4R3A, PRDM15, PREX2, PRKCA, PRMT7, PRPF3, PTCHD1, PTPN18, PTPRF, PTRH2, PUM3, PXDN, QSER1, R3HDM4, RAB3GAP2, RABL2B, RABL3, RAC2, RAD54B, RALGAPA2, RANBP1, RAPGEF6, RASA4, RASSF5, RB1CC1, RBM41, RELB, RERE, RFLNB, RGL3, RHOBTB1, RHOT2, RMP64, RNASE12, RPN1, RYR2, SAMD11, SAP18, SBF1, SCART1, SCG3, SCML1, SELENOT, SETDB2, SF3B2, SFTA2, SFXN2, SIK2, SIN3A, SIX4, SLC10A2, SLC15A4, SLC22A2, SLC24A4, SLC25A20, SLC26A3, SLC35B4, SLC35F3, SLC45A4, SLC5A1, SLC5A11, SLC5A8, SLC6A15, SLC6A3, SLCO5A1, SNRNP25, SNRPA, SNTG2, SP4, SPAM1, SPATS1, SPPL3, SRRM1, SRRM5, SSC5D, ST3GAL3, STARD10, STARD13, STAT5A, STEAP1B, STK31, STS, TACC2, TAFA4, TBC1D13, TBC1D14, TBC1D20, TCIRG1, TDRD10, TET1, TEX14, TGFA, THEMIS, THRAP3, TIE1, TIFA, TLCD3B, TM9SF2, TM9SF4, TMEFF1, TMEM114, TMEM116, TMEM120B, TMEM178B, TMEM40, TMEM8B, TNFRSF9, TNS3, TSC1, TSHZ2, TSPAN12, TTBK1, TTC7A, TTL, TTLL2, TUB, TXNL4B, UBE2A, UBE2G2, UBR3, UHRF2, UQCC1, URI1, USP44, UST, VAT1L, VKORC1L1, VPS13A, VPS72, VRK1, WASHC5, WDPCP, WDR76, WFS1, WRAP73, WWP1, XRCC1, XRCC2, YWHAE, ZBED4, ZBTB40, ZCCHC7, ZFP28, ZFP64, ZNF20, ZNF286A, ZNF316, ZNF367, ZNF528, ZNF534, ZNF583, ZNF608, ZNF684, ZNF81, ZNF821, ZNF880, ZSCAN1, ZYX

Column: 41598_2018_35974_MOESM2_ESM.xlsx-Table_S4_Age_adj_ass_0_001-RNA
Caption: Supplementary file 1
Genes (509): AADAT, ABHD12B, ABHD14A-ACY1, ABTB3, ACAP3, ACOT6, ACSF2, ACVR1C, ADAMTS6, ADAMTSL1, ADCY7, ADGRG4, ADGRV1, ADH7, AFTPH, AGAP5, AHSA1, AIFM1, AKR1E2, ALCAM, ALDH6A1, ALG5, ALOX15, AMT, ANGPTL2, ANGPTL6, ANKRD16, ANKRD40, ANKRD60, ANP32B, ANP32E, ANXA4, APBA1, APELA, APMAP, APOH, ARHGAP39, ARHGEF10, ARHGEF37, ARID2, ARID3C, ARL10, ARMC6, ATAD1, ATP5F1B, ATP5MF, ATP5MF-PTCD1, B2M, BACE2, BBS5, BCL7B, BECN1, BICD1, BNIP3, BNIPL, BOK, BPIFA3, BRD10, BRINP1, BSCL2, BSPH1, BTBD8, BTBD9, BUD13, BUD23, C12orf43, C13orf42, C16orf46, C16orf95, C19orf25, C1QB, C1S, C2orf72, C5orf58, CAB39, CACNA1G, CACNA2D2, CACNB4, CAP2, CAPN7, CATSPER2, CCDC15, CCNG2, CCP110, CCT6A, CD2BP2, CD74, CD84, CDK2AP1, CEP250, CFHR3, CHRM2, CHRNA2, CIP2A, CLGN, CLIC6, CLPX, CLYBL, CMKLR2, CNBD1, CNGA1, CNTRL, COA8, COBLL1, COL11A2, COL4A6, COL8A1, CPSF7, CRCP, CREB1, CROCC, CTIF, CXCL13, CXXC5, CYBRD1, CYP2S1, DAZ2, DAZ3, DCST2, DCT, DDX3Y, DEF8, DEFB119, DENND11, DGUOK, DIPK1A, DNAAF9, DNAJB14, DNAJC9, DNTTIP1, DRAXIN, DRC2, DSP, DTD1, DYNC1H1, EEF2K, EFCAB12, EFNA3, EGLN1, EHBP1L1, EIF4A2, EIF4G1, EIF4G2, ELAC2, ELSPBP1, ERO1B, ESCO2, ETFDH, EVI5L, EXT2, FAM228A, FAM76B, FBXL4, FBXO33, FBXW10, FCF1, FDXR, FFAR2, FFAR4, FHIP1B, FIG4, FN3K, FNDC7, FOXO6, FOXRED2, FTSJ1, GABARAPL1, GABRA6, GABRG3, GAL3ST2, GAREM2, GASK1B, GDE1, GFPT2, GGPS1, GIMAP1-GIMAP5, GJA1, GLIPR1, GNAO1, GNPNAT1, GOLGA8M, GOLIM4, GPKOW, GRB14, GRID2, GSTM4, GTF2H1, H2AC20, H3C1, HAGH, HECA, HEMGN, HIPK4, HNRNPF, HSBP1, HSD17B4, HSPA9, HTR2C, ICA1L, IL17RB, IL20RA, IL36R, ILDR1, IPO13, IQCJ, ITSN1, JADE2, KCND1, KCNG1, KCNQ5, KCTD16, KDM6B, KIAA1143, KIF3B, KLF9, KLHL23, KLHL32, KLHL7, KREMEN1, LACTB, LAMB2, LAMB4, LARS2, LAT, LATS2, LGR6, LINGO1, LPIN1, LRAT, LRP11, LY96, LYAR, MADD, MAG, MAGEL2, MAMLD1, MAN2A1, MANBA, MAPKAPK3, MCRIP1, ME2, MED29, MEI4, MEIS3, MELK, MFSD2B, MGST1, MMACHC, MOBP, MPHOSPH6, MPP1, MRPL39, MRPS18B, MSL2, MTHFR, MTNR1A, MXI1, MYCT1, MYOM2, NARF, NAV3, NCOA3, NEXN, NGEF, NME1-NME2, NOL12, NOM1, NOP56, NOVA1, NOVA2, NPNT, NR1H3, NSA2, NSUN7, NUDT5, OASL, OC90, OMG, ONECUT2, OPN1SW, OSMR, OTOA, OTOF, OTOP1, PADI2, PAPOLG, PARD3B, PARP11, PARPBP, PDCD1LG2, PDZK1IP1, PEAR1, PER1, PF4, PF4V1, PIGS, PIK3R2, PIK3R5, PIN1, PITX1, PLA2G7, PLA2R1, PLAA, PLAG1, PLCD3, PLLP, PLPP7, PLPPR1, PLXDC1, PLXNA1, PMF1-BGLAP, PPFIA3, PPM1D, PPP1CB, PPP2R3B, PPP2R3C, PPP4R3A, PRDM8, PRKAB2, PRKCA, PRSS36, PSD4, PSMB3, PSMF1, PSORS1C1, PTCD1, PTK2, PTPRQ, PVALB, PVALEF, PYGO1, QSER1, RAB12, RAB3GAP1, RAB44, RABL2B, RABL6, RACK1, RASA4, RASA4B, RASEF, RASL10A, RBM18, RBM33, RBM6, RBPJ, RCAN1, RELB, RERE, RET, RGCC, RGL3, RGMA, RGN, RGS12, RHEB, RLF, RNF169, RNF17, RPL13, RPL23A, RTN3, SAMD11, SAP30BP, SAXO6, SBF1, SCARB1, SCGN, SCTR, SDAD1, SDC2, SDC3, SDC4, SEC61A2, SECTM1, SETDB2, SF3B2, SFMBT2, SGO1, SGSM1, SHF, SHISA9, SHTN1, SIDT1, SIGLEC1, SIGLEC5, SKIC3, SKOR2, SLC25A40, SLC30A9, SLC35B4, SLC35F3, SLC35F6, SLC38A9, SLC71A1, SLC7A13, SLC7A8, SLC9A4, SLX4IP, SMARCA5, SMARCD3, SND1, SNRK, SNRPA, SPARCL1, SPATA12, SPATA13, SPATA22, SPATA45, SPATS1, SPATS2L, SPDYA, SPESP1, SPINT1, SPOP, SPPL2B, SPPL3, SPTLC1, SRP19, SSC5D, SSTR1, ST3GAL3, STAT5A, STAT5B, SUV39H2, SWT1, SZT2, TACC1, TANK, TAPBPL, TAS1R2, TBCE, TBX18, TECTA, TGM3, THAP8, THEMIS, TIE1, TINAG, TLCD3B, TLCD4, TLCD4-RWDD3, TM2D3, TMEFF1, TP53BP1, TRIB2, TRIM62, TRIP6, TRPC5OS, TRPM2, TSC1, TTC7B, TTL, TTLL12, TUB, TUBGCP2, TULP4, TYROBP, TYW2, UBE2G2, UFSP2, UPF3B, URGCP, USP2, USP35, USP38, USP44, VANGL1, VARS1, VAT1L, VPS18, WDFY2, WDR59, WNT9B, WRAP73, WRNIP1, XRN2, YEATS4, YWHAE, YWHAG, ZC2HC1C, ZC3H12B, ZC3H7B, ZCCHC8, ZFP3, ZFP37, ZFP69B, ZKSCAN1, ZNF112, ZNF207, ZNF234, ZNF365, ZNF429, ZNF451, ZNF526, ZNF528, ZNF532, ZNF561, ZNF563, ZNF564, ZNF583, ZNF608, ZNF613, ZNF677, ZNF684, ZNF711, ZNF816-ZNF321P, ZNF85, ZSCAN1

Column: 41598_2018_35974_MOESM2_ESM.xlsx-Table_S5_Age_adj_ass_0_05-RNA
Caption: Supplementary file 1
Genes (2056): AACS, AADACL4, AADAT, AAMP, AASS, ABCA7, ABCA8, ABCB5, ABCC1, ABCC10, ABCC11, ABCD3, ABCE1, ABCF1, ABHD12B, ABHD14A-ACY1, ABHD17C, ABHD8, ABI3BP, ABRAXAS1, ABTB3, ACAA2, ACAD10, ACAD11, ACAP3, ACIN1, ACOT6, ACOX1, ACSBG1, ACSF2, ACSM3, ACSM4, ACTN4, ACTR1A, ACVR1C, ACVR2B, ADAM19, ADAM22, ADAM8, ADAMTS2, ADAMTS3, ADAMTS4, ADAMTS6, ADAMTSL1, ADARB2, ADAT1, ADCY7, ADGRA3, ADGRB1, ADGRE3, ADGRF3, ADGRG1, ADGRG4, ADGRV1, ADH7, ADPGK, ADSL, ADSS1, ADSS2, AFTPH, AGAP1, AGAP2, AGAP5, AGGF1, AGMAT, AHRR, AHSA1, AIFM1, AIFM2, AIFM3, AIG1, AIM2, AJAP1, AK5, AK6, AKNA, AKR1E2, ALCAM, ALDH1L1, ALDH3B2, ALDH6A1, ALG5, ALLC, ALOX15, ALOXE3, ALPK3, ALS2CL, AMER1, AMT, ANAPC10, ANAPC16, ANAPC4, ANGPT2, ANGPTL2, ANGPTL5, ANGPTL6, ANHX, ANK2, ANKRD16, ANKRD30A, ANKRD36B, ANKRD40, ANKRD50, ANKRD55, ANKRD6, ANKRD60, ANKS1A, ANKS1B, ANKS3, ANO8, ANP32B, ANP32E, ANTXR1, ANTXR2, ANXA4, AP1B1, AP1S3, AP3M1, APBA1, APBA3, APC2, APELA, APMAP, APOBEC3C, APOBEC3H, APOC1, APOH, APOL4, APOO, AQP7, AR, ARAP2, ARFGEF3, ARFIP1, ARHGAP27, ARHGAP39, ARHGAP4, ARHGEF10, ARHGEF10L, ARHGEF11, ARHGEF19, ARHGEF37, ARHGEF38, ARHGEF39, ARID2, ARID3C, ARK2C, ARL10, ARL13A, ARL13B, ARMC2, ARMC6, ARMC7, ARMH4, ARPC3, ARPC5L, ARPP21, ASIC4, ASMTL, ASPH, ASPHD1, ASPN, ATAD1, ATAD5, ATF7IP, ATG16L1, ATG3, ATG5, ATL3, ATMIN, ATOSA, ATP10A, ATP13A2, ATP1A2, ATP1A4, ATP1B1, ATP2A1, ATP2C1, ATP5F1A, ATP5F1B, ATP5MF, ATP5MF-PTCD1, ATP6V0D1, ATP8B2, ATP8B3, ATP9A, ATPAF1, ATRN, AVIL, AXIN1, B2M, B4GALT1, BACE1, BACE2, BAHCC1, BARX2, BASP1, BBOF1, BBOX1, BBS5, BCAM, BCL11A, BCL7B, BDP1, BECN1, BEND4, BET1L, BFSP2, BHMT, BICD1, BIK, BLK, BLVRB, BMAL2, BMP7, BNIP3, BNIPL, BOK, BOLL, BPHL, BPIFA3, BPIFB1, BPTF, BRD10, BRDT, BRINP1, BRMS1L, BRSK2, BSCL2, BSPH1, BTBD16, BTBD2, BTBD8, BTBD9, BTD, BUD13, BUD23, C11orf65, C12orf43, C12orf76, C13orf42, C14orf180, C14orf93, C16orf46, C16orf95, C19orf25, C19orf38, C19orf81, C1QB, C1S, C22orf23, C2orf72, C4orf36, C5orf58, C6orf118, C7, C8orf34, CA13, CA2, CA4, CAAP1, CAB39, CABLES2, CACNA1D, CACNA1F, CACNA1G, CACNA2D1, CACNA2D2, CACNA2D4, CACNB4, CACNG6, CACUL1, CADPS2, CALHM5, CALR, CAMK4, CANX, CAP2, CAPG, CAPN7, CAPRIN1, CARD6, CARMIL2, CATSPER2, CAVIN2, CBLL1, CBS, CC2D1B, CCBE1, CCDC15, CCDC28A, CCDC61, CCDC69, CCDC85C, CCDC88C, CCDC92, CCM2, CCNG2, CCNL2, CCP110, CCSER1, CCT5, CCT6A, CCZ1, CCZ1B, CD28, CD2BP2, CD320, CD5, CD58, CD74, CD84, CD99, CDA, CDC42SE2, CDCA4, CDH2, CDH22, CDH6, CDH8, CDHR3, CDIN1, CDK12, CDK2AP1, CDKL3, CDS1, CEBPZOS, CECR2, CELA2A, CELF2, CELF6, CENPA, CENPF, CEP131, CEP250, CEP55, CEP85L, CERS4, CERT1, CFAP100, CFAP52, CFAP65, CFAP74, CFHR3, CFI, CGN, CGREF1, CHAF1A, CHAMP1, CHD1, CHD1L, CHD2, CHEK1, CHI3L2, CHIC2, CHKA, CHLSN, CHRDL2, CHRFAM7A, CHRM2, CHRM3, CHRNA2, CHRNB1, CHRNB3, CHRNB4, CHST13, CHSY3, CHTOP, CIAO3, CIDEA, CILK1, CIP2A, CLCNKB, CLDN14, CLDN16, CLDN18, CLEC1B, CLGN, CLIC6, CLK1, CLMB, CLN6, CLNS1A, CLPX, CLTA, CLUH, CLVS1, CLYBL, CMKLR2, CMPK2, CMSS1, CMTM1, CMTR1, CNBD1, CNDP1, CNGA1, CNKSR2, CNMD, CNOT1, CNOT11, CNOT9, CNTNAP2, CNTRL, COA8, COBLL1, COG4, COIL, COL11A2, COL21A1, COL2A1, COL4A2, COL4A4, COL4A6, COL8A1, COLEC11, COPZ2, COQ2, COQ3, COQ4, COQ6, CORO6, COX19, COXFA4L3, CPA3, CPA6, CPEB1, CPEB4, CPED1, CPNE4, CPSF7, CPT1A, CRADD, CRB1, CRBN, CRCP, CREB1, CREB3L1, CREB3L2, CREB3L3, CRKL, CROCC, CRTAM, CRX, CRYAB, CSAD, CSGALNACT1, CSKMT, CSMD2, CSRP3, CTC1, CTDP1, CTIF, CTNNAL1, CTTNBP2NL, CUX2, CXCL13, CXCL17, CXCL6, CXXC5, CYBRD1, CYFIP1, CYP2S1, CYP4F22, CYP4Z1, CYP7B1, CYS1, CYTH1, CYTIP, DAG1, DAPL1, DAZ2, DAZ3, DCAF10, DCLK1, DCST1, DCST2, DCT, DCUN1D4, DDB2, DDI2, DDX39B, DDX3X, DDX3Y, DEF8, DEFB119, DENND11, DENND1B, DENND4C, DENND5A, DEPDC1B, DESI1, DFFA, DFFB, DGAT2, DGKA, DGKQ, DGUOK, DHCR7, DHDDS, DHFR, DHRS4, DHX16, DHX36, DHX8, DIPK1A, DIPK2B, DKK2, DKK3, DLD, DLG1, DLGAP1, DMRT1, DNAAF10, DNAAF9, DNAH14, DNAH2, DNAJB14, DNAJC1, DNAJC10, DNAJC15, DNAJC17, DNAJC2, DNAJC5B, DNAJC9, DNASE1L1, DNMT3A, DNTTIP1, DOCK1, DPEP1, DPF1, DPP9, DPY19L1, DPY19L4, DRAXIN, DRC2, DROSHA, DRP2, DSC1, DSP, DTD1, DTNA, DUS2, DUSP11, DUSP18, DUSP7, DUXA, DVL1, DYNC1H1, DYNC2H1, ECI2, ECT2L, EDC3, EDN3, EEF2K, EFCAB10, EFCAB12, EFNA3, EFR3B, EGLN1, EHBP1L1, EIF3E, EIF3I, EIF3J, EIF4A2, EIF4G1, EIF4G2, EIF5, EIF6, ELAC2, ELAPOR2, ELF1, ELFN1, ELOB, ELSPBP1, EMG1, EML2, EML4, ENGASE, ENKUR, ENTPD4, EPB41, EPB41L4A, EPHA10, EPHA3, EPHB3, EPHX1, EPHX4, EPM2A, EPS15, EPS8L2, EPYC, ERAP1, ERBB2, ERCC1, ERI1, ERLIN2, ERO1B, ERVMER34-1, ESCO2, ESM1, ESPL1, ESRRA, ETFDH, EVI5L, EVL, EXD1, EXOC3, EXOG, EXOSC1, EXPH5, EXT2, EXTL3, EYA1, F3, FA2H, FADS1, FAM131A, FAM149A, FAM153A, FAM184B, FAM20B, FAM222B, FAM228A, FAM3B, FAM47E, FAM47E-STBD1, FAM76B, FAM81A, FARP1, FASLG, FASN, FASTKD1, FBL, FBLN1, FBN3, FBP2, FBXL13, FBXL18, FBXL4, FBXO10, FBXO33, FBXO47, FBXW10, FCF1, FCN1, FDXR, FERRY3, FFAR2, FFAR4, FGF7, FGFR1, FHDC1, FHIP1B, FHIP2A, FIBCD1, FIG4, FIGLA, FKBP1B, FLYWCH1, FN3K, FNBP4, FNDC7, FNTA, FOLH1, FOSB, FOXC1, FOXD1, FOXN2, FOXO6, FOXRED2, FPR1, FRYL, FSHR, FTSJ1, FTSJ3, FUNDC1, FUNDC2, FUS, FUT1, FUT9, FYCO1, FZD3, FZD8, GABARAPL1, GABARAPL2, GABPA, GABRA6, GABRG3, GABRP, GAL3ST2, GALNT5, GALNTL6, GALR1, GANAB, GAREM2, GAS2, GASK1B, GDE1, GDF7, GDPD1, GDPD2, GDPD5, GEMIN6, GET4, GFOD1, GFPT2, GGA3, GGN, GGPS1, GGT5, GIMAP1-GIMAP5, GIMAP5, GIMD1, GINM1, GIPR, GJA1, GJB3, GJC1, GLB1L3, GLCE, GLIPR1, GLIPR2, GLRA3, GLRX5, GLTP, GMFG, GNAO1, GNGT1, GNL3, GNPDA2, GNPNAT1, GNPTAB, GOLGA1, GOLGA6D, GOLGA8M, GOLIM4, GOLPH3L, GOSR2, GPC5, GPKOW, GPLD1, GPR155, GPR157, GPR160, GRAMD1C, GRB10, GRB14, GREB1, GRID2, GRIN2A, GRIN3B, GRK1, GRM6, GSG1, GSKIP, GSN, GSTM4, GTF2H1, GTF3C5, GTPBP3, GZF1, H2AC20, H2BC11, H2BC21, H3-3A, H3C1, HAAO, HAGH, HAGHL, HAUS6, HCFC2, HDAC1, HDC, HEATR3, HECA, HELQ, HEMGN, HERC2, HERC3, HES2, HEXB, HHIPL1, HHLA1, HIP1R, HIPK3, HIPK4, HIVEP2, HIVEP3, HLA-DQA1, HMOX1, HNF4G, HNRNPA2B1, HNRNPF, HNRNPH2, HOPX, HORMAD1, HORMAD2, HOXA11, HPCAL1, HPS3, HS1BP3, HS3ST2, HSBP1, HSD17B4, HSD17B6, HSFY1, HSPA8, HSPA9, HTR2C, HUWE1, HYCC2, IAH1, ICA1L, IDUA, IFIT3, IFT52, IFT54, IFT80, IFT88, IGBP1, IGF1R, IGFBP4, IGSF10, IGSF5, IKZF4, IKZF5, IL12RB2, IL13RA1, IL15RA, IL17RB, IL20RA, IL2RA, IL32, IL36R, IL4I1, ILDR1, ILK, IMPACT, IMPG2, INPP5K, INTS4, IPO13, IPPK, IQCJ, IQCJ-SCHIP1, IQSEC2, IRF8, IRS1, ISL1, ISLR2, ITFG1, ITGA5, ITGAL, ITGB2, ITGB5, ITGB8, ITM2C, ITSN1, JADE2, JAG1, JAK2, JARID2, JKAMP, JMJD7, JPH1, KANSL1L, KANTR, KASH5, KAT14, KAT2B, KAT7, KCNC2, KCND1, KCNG1, KCNJ18, KCNMB4, KCNQ1, KCNQ5, KCNT1, KCNT2, KCTD16, KCTD20, KDELR2, KDM3A, KDM5C, KDM6B, KDM7A, KDM8, KHNYN, KIAA0513, KIAA1143, KIAA1217, KIAA1958, KIF11, KIF19, KIF20B, KIF22, KIF2A, KIF2C, KIF3B, KLF9, KLHDC4, KLHL13, KLHL18, KLHL23, KLHL32, KLHL4, KLHL7, KNG1, KREMEN1, KRR1, KRT72, KRT85, L1CAM, L2HGDH, LACTB, LAMB2, LAMB3, LAMB4, LAMC1, LAMP5, LAMTOR4, LARP1B, LARS2, LAT, LATS2, LBH, LBP, LCA5L, LCP1, LGI4, LGR6, LHCGR, LHFPL1, LHFPL7, LHX8, LILRA2, LIMCH1, LIMS3, LIN28B, LINGO1, LIPE, LMCD1, LMO4, LPCAT2, LPIN1, LPP, LRAT, LRP1, LRP11, LRP12, LRP2, LRP3, LRR1, LRRC1, LRRC17, LRRC27, LRRC37B, LRRC40, LRRC43, LRRC47, LRRC53, LRRC66, LRRC69, LRRC75A, LRWD1, LTAP1, LTB, LUZP4, LY75, LY75-CD302, LY86, LY96, LYAR, LYPD6B, LYPLAL1, LYRM7, LYZL4, M1AP, MACROH2A2, MADD, MAF, MAG, MAGEB3, MAGEL2, MAL2, MAMLD1, MAN2A1, MANBA, MANF, MAP2K4, MAP3K14, MAP7, MAP9, MAPK8IP1, MAPKAPK3, MAST1, MATR3, MBD5, MBNL3, MBOAT1, MCC, MCM3, MCM7, MCPH1, MCRIP1, MCTS1, MCUB, ME2, MED1, MED18, MED24, MED29, MEDAG, MEF2B, MEGF11, MEI4, MEIOC, MEIS1, MEIS3, MELK, MEOX2, MEP1B, METTL22, MFAP3, MFAP5, MFSD2B, MGAT1, MGST1, MICAL2, MICALL1, MICOS10, MICU3, MIER3, MIMS1, MINAR1, MIPEP, MKX, MMACHC, MMP11, MMP17, MMP2, MMP24OS, MMRN1, MMRN2, MOBP, MOCOS, MORF4L1, MOV10L1, MPHOSPH6, MPHOSPH8, MPLKIP, MPP1, MPST, MPZL2, MRPL35, MRPL39, MRPL45, MRPS18B, MRPS21, MSANTD3-TMEFF1, MSL2, MSR1, MSTO1, MT-ND1, MTBP, MTFR2, MTHFR, MTIF2, MTM1, MTMR10, MTMR6, MTMR9, MTNR1A, MTPAP, MTRF1, MTRF1L, MUC3A, MXI1, MYADML2, MYCBPAP, MYCT1, MYH1, MYH11, MYH4, MYH7, MYL2, MYL4, MYO18A, MYO1C, MYOCD, MYOM2, MYRF, NAA30, NAA60, NADK, NADSYN1, NANOGNB, NAPEPLD, NARF, NAV3, NBPF3, NBR1, NCDN, NCMAP, NCOA3, NCOA4, NCR2, NCS1, NDC1, NDNF, NDRG2, NDRG4, NDST3, NDUFA11, NDUFS4, NECTIN1, NECTIN2, NEGR1, NEK1, NEK7, NEXN, NF1, NFATC1, NFIA, NFIX, NFKBIZ, NGEF, NGF, NHEJ1, NHSL1, NKIRAS1, NLRP2, NLRP7, NMB, NME1-NME2, NME5, NMNAT2, NNAT, NOB1, NOC2L, NOCT, NOL12, NOM1, NOP53, NOP56, NOTCH3, NOTO, NOVA1, NOVA2, NPAP1, NPAS1, NPFFR1, NPHS2, NPLOC4, NPNT, NPRL3, NR1D1, NR1H2, NR1H3, NR2C1, NR4A2, NRBF2, NRCAM, NRG4, NRSN2, NRXN3, NSA2, NSMCE1, NSRP1, NSUN7, NT5DC3, NTAQ1, NTRK3, NUBPL, NUCB2, NUDT18, NUDT5, NUP214, NUP62, NUTM1, NXPH4, OASL, OC90, OGG1, OLA1, OLR1, OMG, ONECUT1, ONECUT2, OPCML, OPN1MW, OPN1MW2, OPN1MW3, OPN1SW, OPRK1, OSBPL2, OSBPL8, OSCP1, OSGEPL1, OSMR, OTOA, OTOF, OTOG, OTOP1, OTUB1, OTUB2, OTULIN, P2RX4, PA2G4, PADI2, PAG1, PAICS, PAIP1, PAIP2B, PALB2, PAPOLG, PARD3, PARD3B, PARD6G, PARP10, PARP11, PARPBP, PARVB, PAX3, PCDH11X, PCDH11Y, PCDH17, PCDH7, PCLO, PCOLCE2, PCYOX1, PCYOX1L, PCYT1A, PCYT1B, PDCD10, PDCD1LG2, PDCD6IP, PDE10A, PDE1A, PDE4D, PDHB, PDIK1L, PDSS2, PDZD7, PDZK1, PDZK1IP1, PEAR1, PELI1, PER1, PEX26, PF4, PF4V1, PGA4, PGA5, PGAM1, PGGT1B, PHAF1, PHF13, PHF24, PHKA2, PHYH, PI4KA, PIGC, PIGK, PIGS, PIK3C2B, PIK3R2, PIK3R5, PILRB, PIN1, PIN4, PITPNM2, PITX1, PJVK, PKHD1, PLA1A, PLA2G2F, PLA2G4A, PLA2G4E, PLA2G6, PLA2G7, PLA2R1, PLAA, PLAAT3, PLAG1, PLCD3, PLD3, PLEKHA1, PLEKHA2, PLEKHA7, PLEKHB2, PLEKHJ1, PLEKHM1, PLLP, PLPP7, PLPPR1, PLPPR2, PLXDC1, PLXDC2, PLXNA1, PLXNA4, PLXNB3, PMEL, PMF1-BGLAP, PMFBP1, PMM1, PNKD, PNPT1, POLD3, POLE2, POLR1D, POLR2J2, POLR3F, POTEH, POU6F2, PPAN, PPAN-P2RY11, PPAT, PPBP, PPCS, PPEF2, PPFIA3, PPIC, PPIL1, PPIL2, PPIL4, PPM1D, PPM1L, PPME1, PPP1CA, PPP1CB, PPP1R10, PPP1R12B, PPP1R15A, PPP1R1B, PPP1R36, PPP1R3A, PPP2R2B, PPP2R2C, PPP2R2D, PPP2R3A, PPP2R3B, PPP2R3C, PPP2R5A, PPP3R1, PPP4R3A, PPRC1, PRAM1, PRDM11, PRDM7, PRDM8, PRDX3, PREP, PRIM1, PRKAB2, PRKCA, PRODH, PROM2, PRPSAP2, PRR12, PRSS27, PRSS36, PRTN3, PSAT1, PSD4, PSIP1, PSMA2, PSMB3, PSMD12, PSMF1, PSMG2, PSORS1C1, PTCD1, PTCD3, PTGER3, PTGES3, PTGES3L, PTK2, PTPN12, PTPN13, PTPN2, PTPN3, PTPRQ, PTTG1IP, PVALB, PVALEF, PXDN, PXK, PYGB, PYGO1, QSER1, QTMAN, R3HDM1, R3HDM4, RAB10, RAB11FIP5, RAB12, RAB3C, RAB3GAP1, RAB3GAP2, RAB44, RABEP1, RABL2B, RABL6, RACK1, RAF1, RAI2, RALGPS2, RAMAC, RAMP3, RANBP10, RANBP9, RASA4, RASA4B, RASEF, RASGEF1C, RASL10A, RASSF5, RBL2, RBM18, RBM19, RBM20, RBM33, RBM39, RBM46, RBM6, RBPJ, RC3H1, RCAN1, RCN1, RCN2, REL, RELB, RELL1, RER1, RERE, RET, RETSAT, RFC5, RFLNA, RGCC, RGL3, RGMA, RGN, RGS11, RGS12, RGS18, RHBDL2, RHBDL3, RHEB, RHOBTB1, RHOT2, RICTOR, RIMKLB, RIN2, RLF, RMND1, RMP64, RNASE12, RNASEH2A, RNF144B, RNF169, RNF17, RNF207, RNF213, RNF216, RNF220, RNF5, RNF6, ROBO4, ROPN1, ROPN1L, RPAP1, RPH3A, RPL13, RPL21, RPL23A, RPL30, RPL4, RPL5, RPL6, RPP14, RPRD1B, RPS14, RPS29, RPS6KA4, RRAGB, RRM2, RSPH6A, RTN3, RTN4, RUBCN, RUBCNL, RUNDC1, RXFP2, RXRA, SAMD11, SAP18, SAP30BP, SART3, SATB1, SAXO2, SAXO6, SBF1, SBK1, SCAND3, SCARA3, SCARA5, SCARB1, SCART1, SCFD1, SCG3, SCGN, SCN11A, SCN5A, SCPEP1, SCTR, SDAD1, SDC2, SDC3, SDC4, SDCCAG8, SDR42E1, SDR42E2, SEC14L4, SEC14L5, SEC22C, SEC23IP, SEC61A2, SECTM1, SEL1L3, SELENOT, SEMA4F, SEMA5A, SEMA5B, SEPHS1, SERF1A, SERPINF1, SERTAD2, SESN1, SESTD1, SETD7, SETDB1, SETDB2, SF3A1, SF3B2, SFMBT2, SFTPB, SFXN4, SGCG, SGK2, SGO1, SGSM1, SH3TC2, SHBG, SHF, SHISA9, SHISAL2A, SHTN1, SIDT1, SIGLEC1, SIGLEC5, SIK2, SIM2, SIMC1, SIPA1L3, SIRT4, SKAP1, SKI, SKIC3, SKOR2, SLAIN1, SLAMF6, SLC10A7, SLC12A2, SLC12A7, SLC12A8, SLC13A4, SLC16A9, SLC19A3, SLC1A1, SLC1A3, SLC1A6, SLC22A16, SLC24A2, SLC24A4, SLC25A28, SLC25A40, SLC25A42, SLC25A53, SLC26A1, SLC26A5, SLC28A1, SLC2A7, SLC30A4, SLC30A9, SLC34A1, SLC35B4, SLC35E4, SLC35F3, SLC35F6, SLC35G1, SLC38A8, SLC38A9, SLC39A12, SLC39A14, SLC4A2, SLC4A4, SLC4A9, SLC60A1, SLC67A1, SLC6A11, SLC6A18, SLC6A3, SLC71A1, SLC7A13, SLC7A3, SLC7A8, SLC8A2, SLC8B1, SLC9A4, SLC9A6, SLCO4A1, SLFN5, SLX4, SLX4IP, SMAD4, SMAGP, SMARCA4, SMARCA5, SMARCD3, SMCO2, SMG5, SMN1, SMOX, SMPD3, SMPD4, SMURF1, SNAPC3, SND1, SNN, SNRK, SNRNP25, SNRNP40, SNRPA, SNTG2, SNX12, SNX30, SORBS1, SOX1, SP4, SPAM1, SPARCL1, SPATA1, SPATA12, SPATA13, SPATA16, SPATA17, SPATA22, SPATA31H1, SPATA45, SPATS1, SPATS2L, SPDYA, SPDYE6, SPECC1, SPESP1, SPI1, SPINT1, SPINT2, SPIRE2, SPMIP11, SPMIP7, SPNS1, SPOCK1, SPOCK3, SPOP, SPPL2A, SPPL2B, SPPL3, SPTLC1, SRBD1, SREBF1, SRGAP2B, SRL, SRP19, SRSF11, SRSF12, SRXN1, SSC5D, SSTR1, SSX2, ST3GAL2, ST3GAL3, ST3GAL5, ST8SIA1, STARD3, STARD3NL, STAT2, STAT5A, STAT5B, STAT6, STAU1, STEAP1B, STK11IP, STK24, STK31, STMN3, STOX2, STRADB, STX12, STX3, STYXL1, SUFU, SULT1C3, SULT4A1, SUN5, SUSD5, SUV39H2, SVEP1, SWT1, SYNC, SYNDIG1, SYNJ1, SYNJ2BP, SYT1, SYT13, SYT16, SYTL4, SZT2, TAB1, TACC1, TACC2, TACO1, TAF5, TAF7L, TAMM41, TANK, TAOK3, TAPBPL, TAS1R1, TAS1R2, TBC1D10A, TBC1D13, TBC1D14, TBC1D16, TBC1D20, TBCE, TBCEL, TBCK, TBL1X, TBX18, TCF3, TCP11, TDRD3, TECTA, TEP1, TERF1, TESK2, TET2, TFAP2B, TFR2, TGFA, TGM3, TGM4, TGM5, TH, THAP8, THEMIS, THSD1, TIAL1, TIE1, TIFA, TINAG, TIPARP, TLCD3B, TLCD4, TLCD4-RWDD3, TLE6, TLK1, TLL1, TM2D3, TM4SF4, TMC2, TMCO5A, TMED5, TMEFF1, TMEM114, TMEM116, TMEM117, TMEM120B, TMEM14A, TMEM178B, TMEM184B, TMEM185A, TMEM192, TMEM212, TMEM219, TMEM223, TMEM236, TMEM260, TMEM38A, TMEM43, TMEM45B, TMEM9B, TMIGD2, TMIGD3, TMPRSS5, TMSB4X, TNC, TNFAIP8, TNFRSF13B, TNFRSF9, TNFSF13B, TNS3, TOB2, TOM1, TOMM20L, TOP2A, TP53BP1, TP53BP2, TPM2, TPRG1, TPTE2, TPX2, TRAPPC12, TRIB2, TRIB3, TRIM15, TRIM23, TRIM32, TRIM37, TRIM41, TRIM54, TRIM62, TRIM63, TRIM65, TRIP6, TRMT10B, TRPA1, TRPC5OS, TRPM2, TRPS1, TSBP1, TSC1, TSGA10IP, TSHZ1, TSHZ2, TSHZ3, TSKS, TSKU, TSPAN3, TTC21B, TTC22, TTC7B, TTC8, TTI2, TTL, TTLL1, TTLL12, TUB, TUBA1C, TUBB2A, TUBGCP2, TULP3, TULP4, TXN2, TXNDC5, TXNL4B, TXNRD3, TYROBP, TYW2, U2SURP, UBAP1L, UBE2D4, UBE2F, UBE2G1, UBE2G2, UBE2L6, UBE2Q2, UBE2U, UBLCP1, UBN2, UBR1, UBR7, UFSP2, UGCG, UGT2A3, UGT2B4, ULK1, UNC45A, UPF2, UPF3B, UPRT, UQCC1, URGCP, USH1C, USP2, USP33, USP35, USP38, USP39, USP4, USP43, USP44, USP8, UST, UTP18, UTP4, UXS1, VAC14, VAMP8, VANGL1, VARS1, VAT1L, VDAC1, VEGFD, VNN1, VPS13A, VPS18, VPS26C, VPS37C, VPS72, VRK3, VSIG1, VSIG10, VSNL1, VSTM2B, VWA5A, VWA8, WASF2, WASHC2A, WASHC5, WDCP, WDFY2, WDFY3, WDR17, WDR41, WDR44, WDR47, WDR59, WDR64, WDR72, WDR73, WDR91, WIF1, WNT16, WNT5B, WNT7A, WNT9B, WRAP73, WRNIP1, XCR1, XKR9, XPNPEP2, XPO5, XRN1, XRN2, XXYLT1, XYLT1, YEATS4, YRDC, YTHDC1, YTHDF2, YWHAE, YWHAG, YY1, ZBTB4, ZBTB40, ZBTB8B, ZC2HC1C, ZC3H12B, ZC3H7B, ZC4H2, ZCCHC17, ZCCHC7, ZCCHC8, ZCWPW2, ZDHHC1, ZDHHC2, ZDHHC5, ZDHHC7, ZEB1, ZFP28, ZFP3, ZFP37, ZFP69, ZFP69B, ZFP90, ZHX2, ZKSCAN1, ZMYM1, ZMYM5, ZNF112, ZNF14, ZNF157, ZNF160, ZNF175, ZNF20, ZNF207, ZNF234, ZNF248, ZNF267, ZNF282, ZNF329, ZNF33B, ZNF358, ZNF365, ZNF385D, ZNF398, ZNF410, ZNF429, ZNF451, ZNF467, ZNF506, ZNF516, ZNF526, ZNF528, ZNF532, ZNF534, ZNF561, ZNF563, ZNF564, ZNF566, ZNF583, ZNF608, ZNF613, ZNF621, ZNF624, ZNF665, ZNF677, ZNF684, ZNF69, ZNF7, ZNF700, ZNF705A, ZNF708, ZNF711, ZNF730, ZNF738, ZNF771, ZNF782, ZNF81, ZNF816-ZNF321P, ZNF831, ZNF839, ZNF85, ZNF862, ZNF875, ZNF880, ZNRF2, ZSCAN1, ZSCAN2, ZSWIM8, ZYG11B
